Paper: PMC12167932 (part 2 of 6)
Source: Rummagene, which extracts columns of genes from supplementary tables. Genes are given as human symbols even where the study used another organism, and not in the table's order.

Column: can-24-3023_supplementary_table_4_suppst4.xlsx-S4F-HGNC; can-24-3023_supplementary_table_4_suppst4.xlsx-S4F-HGNC_Unique
Genes (1694): CUX2, MCAM, ARVCF, SSPN, NUMA1, C20orf96, EPB41L3, WASF3, NOD1, LOXL4, RHBDL3, BCAT2, ELOB, WDR75, ADGRL3, SAMD9, MYBPC1, GBP2, ADPGK, FST, LPGAT1, TPRG1, TRIM29, NSD3, ZNF814, ARC, FAM43A, MED13L, FOXQ1, TXNDC16, COMMD6, LONRF3, FOXO4, FMNL2, EFHD2, PCK2, SLC34A2, ATP6AP2, PARD6B, SLTM, ARID3A, RGS6, WIF1, PRXL2C, BHLHE41, ECHDC3, ALKAL2, SLC43A3, TPM2, TNS1, HOXA6, RHBDD1, GNRH1, MCTP2, TMPRSS13, DENND2C, PYGM, PPP1CB, BTG2, TWNK, SAA2, CCNF, NAB1, FECH, AFTPH, C10orf90, YJU2, IGF2BP2, CRTC3, H2BC3, BRINP1, CASP1, PTP4A2, MBD3, DCPS, IL22RA2, SPOPL, FRZB, KDELR1, RPL32, MRPL41, MRAS, CHST3, NGFR, PAWR, ZNF511, ZPR1, P3H2, PIGT, OS9, PIK3CD, EDN1, CPEB4, FGB, H3C1, MMP7, TIGD2, MEIOC, DTD1, C5AR2, CTSW, CD180, UCK2, HSPB1, ROPN1B, ATG7, C6orf141, RAB2A, GRAMD2A, H1-1, ATP5MG, SUN2, DCTN2, CCDC9, GRB2, ZBTB41, FNDC4, MAPK8IP2, MICALL1, RTL10, SLC9A7, MAPK9, REXO2, BTG3, AIF1L, WLS, SLC2A4, CCDC88C, ZNF91, RAG1, ARV1, SPON1, MARVELD2, SHMT1, NAA60, FITM1, CHST2, RNF139, TTC5, VEGFA, RPL12, CDCA7, HSPB2, CHAD, EPHX3, SYT13, XDH, PDE9A, TANK, NCK2, PIK3C2G, MUC16, IL18, FGG, BID, DLK1, INPP5D, SRSF1, CALML3, CTSV, DCPH1, RETREG1, SPAG17, SLC1A3, PWWP2A, GPR12, ADRB2, DSC3, TCTN1, C20orf204, SCN1B, SERPING1, CD164L2, SELENOT, KIAA0319L, TSTD1, ABLIM1, EVA1A, GRB14, C8orf58, SUCLG1, CEP164, DLG2, PIERCE1, EOLA1, PPP1R14A, PRKCA, ARMCX3, LIF, XPNPEP1, TIMM17A, PLD2, NLRX1, CDHR3, EIF3L, NKAPL, ETS1, CAPN9, B3GAT1, SAMD4A, S100A13, ZNF532, MAML2, GTSF1, CCNA1, DENND2B, SIRPA, SFRP1, SLC27A3, RAP1GDS1, HSPA5, UGT8, SMOC2, USP35, PRR36, MZT2A, SERPINA6, WNK2, RAB3A, PET100, FAM13A, ANTXR1, SNCG, ODC1, PLS3, ABHD3, HMG20B, CYTH2, RPS25, NOSIP, CYB5R3, TRIM17, AQP5, GAS6, UBASH3B, FGF11, MUC1, ARHGAP19, COX17, CD58, EXTL3, MIA, MAPK4, EN1, ECT2, RAD23B, FLT3LG, SLC15A1, GPX7, CYB561, HAPLN3, TTC7A, MAP2K6, NBPF1, SMIM14, KCNC3, GPR161, CLDN11, MICALL2, FAM162A, KCNH8, RBM23, GDF15, TFF1, AAR2, PPP2R5B, KLHL29, INTS6L, HSD17B7, RBP4, METTL2A, ZNF675, MGME1, SCG5, C15orf62, MXI1, MANEA, MAP3K5, MGRN1, KBTBD7, MEIS2, COX20, GNG7, CDC42EP1, EPCAM, TNRC6C, CCDC9B, ADGRD2, TTC32, CERS2, PDIA4, SYT8, SMG9, AMIGO2, GNG2, ALOX5, SPATA17, RNF175, MESD, RPS27A, CLCN4, SAA4, ENTPD5, AEN, MACIR, SLC39A14, CAV2, BCAS1, UBE2E2, AMN, TMEM106B, AKAP5, GGA2, ZFTA, AAGAB, IL17RE, SYT1, SLC5A6, ZBTB10, KRT16, MYBBP1A, EHF, PPL, MICOS10, RPL21, CELSR1, ARL4A, GRINA, PLEKHM1, SLC1A1, GJB3, TFF3, SYNGR1, STX19, HAAO, NBPF9, C11orf91, ADGRF1, BCL10, SMPD4, SMG8, TGIF1, ADIPOR1, RBMS2, ZNF677, GSC, BRIP1, JRKL, B4GALNT4, PXDC1, NRXN1, SNAI2, CELSR2, PSAT1, TACO1, VWDE, SNCA, BZW1, ARL8A, ANKRD36C, MSRA, STAC, ARL10, GAREM1, ST8SIA1, RPS9, TSPAN13, C16orf86, PDE11A, PELI1, RARRES1, SPTY2D1, PDHX, HSD17B2, CDKL5, CHI3L1, WWP1, PCDH10, NDRG2, WNT5A, RPL22L1, CDKN1B, FUCA1, KLHL21, KHDC4, KCNE1, ABHD16A, EDN3, OCLN, RER1, ASS1, PYGB, HS3ST1, SERPINB3, ROPN1L, SLC25A44, TEKT5, IL34, C1orf53, TMTC4, TLK2, CPA4, ESCO1, TPT1, CLUH, COX7A2, HOXA7, COASY, LXN, RNF26, PITPNB, THYN1, CRNKL1, ECSIT, KLK8, GFPT1, MRPS23, MAL, DMD, PIEZO2, TPPP3, KCNMB3, SAR1A, EMILIN3, DRC10, FZD1, BMP1, SYAP1, GOT2, PLIN5, EVC2, H1-2, UBE2I, RAMACL, PRDM1, TOMM20L, ACOT4, COX7A1, LAMTOR2, FNBP1, NNMT, TULP4, TMEM158, LAMB3, MYH11, RO60, TUBA3D, SF3B3, KBTBD3, NCALD, STRBP, PPP1R13L, CERS6, ANKRD35, PSEN2, SLC44A4, SC5D, ZNF878, PHGDH, ATM, SLC2A4RG, EXOC2, KDM5B, SLC13A2, DUSP7, SEPTIN4, PRNP, TSNAX, RAB6A, TPM1, CLCA4, KRT5, RPUSD4, TLNRD1, SPATA24, CCN6, CEP95, PLOD2, HTR2A, ZMYND15, SRM, EVL, SMIM29, SLC27A5, ZFAND2B, NFRKB, DOK5, LRCH3, SNAI1, GLS, FAM20B, CADM2, HMBS, HLA-DOB, STOML1, TUBA4A, STBD1, SLC27A1, TNFAIP8, BIRC2, POU6F1, PLEKHF1, KCTD9, KIF22, CNTNAP3, CUTC, TAF1D, PBX1, TRIM36, CARD9, FERMT2, AJM1, CREB3, ATG12, ENPP4, TGFA, UGP2, RAB11FIP3, MET, SSR1, MPZL2, NLE1, HOXB8, SLC4A11, PROM1, ROBO3, SERPINB4, GAS2L1, USP28, SP6, RAB26, ETV6, FN3K, LRRN3, GPM6B, TPM3, MACO1, EI24, TGFB1I1, S100A2, SQLE, SHC4, IL17B, KLK1, OXER1, EEF1A2, RCSD1, RINL, PRSS23, PLEKHA4, DNAJC25, CANT1, GINS2, NDUFA7, AKR1B15, SLC27A2, TNNT2, CA6, ALG8, VDR, E4F1, PCDH9, HPN, NR1H2, IFNAR2, CELF5, PCDHB4, RPS13, BPIFB2, SOX10, MAD2L1BP, JTB, MIA3, PALLD, ADSL, KLK6, NHSL1, PRG2, ALB, DOK1, NDUFA13, TM2D2, PRXL2B, ULBP3, STAC2, PTPN22, ANXA8, SEPTIN1, PABIR2, NDUFAF6, RPL4, ZNF75A, CNN3, ACBD4, FSCN1, BICDL1, CSRP1, KANK1, SLC2A9, ARHGEF40, PGC, LKAAEAR1, ETHE1, EZR, DUSP22, AK5, RPL8, HINFP, TMEM63B, STAT5B, RHBDL1, CD247, PIWIL4, CHI3L2, USP44, LGALS2, CARD6, KYNU, INSIG1, LRRN2, NEK2, PTCHD1, CA13, CHN1, ZNF202, ITGBL1, SGK1, COTL1, UGCG, DBP, BCL3, P4HA2, XRCC2, MRTO4, TRDMT1, KDM4D, IL15RA, ANXA1, FAS, RRAD, CEP295, PDE1C, SLC5A1, TMED10, NGRN, TIMM10B, TGM1, APOL4, RIN2, ETV5, WNT6, CFTR, ADORA2B, MFSD8, TMED7, SLC1A2, GNL1, GLP1R, ZNF462, ESRRA, DAB2IP, EME2, FAT1, UBC, TCEAL7, RPL17, POLH, SLC16A1, CXCL1, EPS15L1, BACH2, POU2F3, DENND1B, MFSD2A, RRAGD, RAD51AP2, ZKSCAN1, ARHGEF28, NIPAL3, NALCN, PRRT2, LEF1, CHCHD10, CSRNP3, TBL2, RASIP1, APBA1, RIN3, VIM, UEVLD, ZNF334, SBF1, RPS4X, CD46, SQSTM1, LPCAT2, CYRIA, SS18L1, TDRP, KLK5, CDK6, MAPKAPK3, ZNF552, DRC8, NANOS1, GPAT2, CORO1A, FBXO32, EYA2, SVOPL, ALMS1, HIKESHI, DGKI, VPS51, CASP4, CNTNAP3B, DIO2, FAT2, CXCL3, PTCH1, SYCE1L, ANO7, GLTP, BCR, KRT14, HOXA4, COPB2, TPRN, ENSA, GRIN2B, GLCE, HBEGF, MICAL3, DAXX, CCDC82, CNN1, PNMA8B, ANKFY1, SLC25A27, SOX11, BDH2, KCNE4, FAHD2A, NABP1, SLC16A12, TMEM135, GREB1L, WNT10A, KRT81, STARD10, TENT4B, STK11, C12orf60, SNIP1, SLC2A1, NPM2, HPS5, KRT6B, NAXD, FLYWCH2, ZBTB16, NMT2, LHPP, MST1R, ARL6IP1, NAALADL1, PADI2, SOX12, CANX, FUT8, PES1, ZMAT3, GPBP1, TAF7, FUT4, HDAC11, SLC16A11, MSMO1, CSTF1, MZT2B, MRE11, MAFB, C6orf15, FRAT2, F11R, FAM76B, GPRC5A, POTEI, PUS3, EPGN, MRTFA, RASGEF1B, RPSA, B3GALNT2, AGR2, KCNMB4, SMC5, SLC25A24, NCOA7, SBSPON, TNS4, LGALS3BP, LRRK1, CFAP144, NCAM1, H2AJ, TP53I3, ICAM5, ARHGAP39, CREB5, GPR37L1, LTBP2, RPL10, KIFC3, EPHB6, TNFRSF19, LYN, PINX1, MID1, SULT1C4, SLPI, MFGE8, AIFM3, SEMA6A, PHB2, NDUFB4, NOL12, OSBPL3, FLVCR1, MKNK2, RPS19, LRP4, ZMYND8, DPH2, DPYD, GLB1L2, WWC3, MALL, ARID5B, CEP250, CACNA1C, DDR2, SRP9, NDN, EIF3F, OXCT2, DUSP2, NTRK2, KRT7, PLPP5, ASH2L, PODNL1, TARS2, H2BC12, NRG1, AMOTL1, WDR74, PKP1, ACSL5, APLF, GATA3, SDHD, ASPNAT, EEIG1, TMCO4, PFKFB3, C13orf46, ACTR1B, HSD17B6, CRHR1, RALGPS2, KCTD14, CCDC78, BMPR1B, SFMBT2, DEFB1, CD69, NFYA, NRIP1, RALGAPA2, LOC102724197, LRP5, MAML1, ZNF776, H2AX, COL9A3, PPP1R14C, FBLN5, TNNI2, AKR1E2, ZNF587, NF2, DCAF10, GMNN, COL2A1, C17orf58, MBOAT7, PRR16, RPL14, SLC41A3, TCN2, UBXN1, NDUFA2, ZFAND3, ST6GALNAC5, TRABD2B, BCL2L2, ARRDC3, ZG16B, ARL2, ARHGAP26, MTHFR, STRADA, CCNB1IP1, C1QTNF4, ELF3, SEMA3F, ELP2, YPEL2, VMO1, P4HA3, TESC, ALS2CL, RPL13, ADPRH, TINAGL1, TOR2A, PPP1R1A, ACSL4, ZSWIM4, FAM174A, IER3IP1, PHF5A, SMCO4, WWC1, VPS26B, SNX24, ABHD17C, CP, BPGM, RNPEP, RGS2, CA3, ZNF728, GABRE, POLR3K, YAP1, JPT2, PAFAH1B3, B3GNT5, RPL34, SLC6A14, CHRNA7, AP2A1, GPR87, RPL18A, PPP1R37, KBTBD6, CHCHD1, CXCL16, PLB1, LRRC56, S100B, ATG2A, LSS, MYO1F, IL6ST, RASSF4, GSPT1, SFT2D2, NFIB, IL17RC, IRX1, COX6C, URGCP, PAK3, TF, MPHOSPH9, PCBP4, ECI1, MAP3K6, CYP7B1, THADA, TMEM14A, PPM1F, LANCL3, MAGED1, CRYAB, LYSMD4, TSLP, RIMS3, PCMT1, MSN, RNF146, EGFLAM, CYP51A1, ETV4, VGLL1, H2BC5, GRAMD2B, DCAF7, COXFA4, GRAP2, SELENOI, RASAL3, KIAA1671, GAL3ST4, NSG1, BEND5, BCL9, BUD13, LCN2, HNRNPU, EEF1G, INSYN2A, FGFR3, TBC1D5, SMAGP, RPL11, CRABP1, USP34, RPL10A, GRP, FOLR1, TMPRSS12, RPS3A, LIMK2, SPEF2, FAM78B, TLR2, PGF, LY6D, VWA5A, NACC1, GLIPR2, TUBB6, TMBIM1, SCRG1, POLR2L, SLC19A2, NPEPL1, PTPN14, RCAN1, MBD6, LONRF2, DYNLT3, PIGQ, STUM, RPL3, ODR4, ACSM3, CPEB1, AP3S2, APOBEC3C, IL17RB, MME, TRIOBP, SPRY2, ZNF608, ADAMTS8, PRSS27, SGCE, TENM2, RAB31, CABIN1, SLC26A11, SACS, SLC25A18, COL17A1, ALPL, RPL29, RPL15, BCL11A, SPDYA, RNF115, EEF1B2, ZFX, EOGT, FBXO17, A2M, TMT1A, ANGPTL4, CDH3, NOCT, NICOL1, AP1B1, SYNM, RAB8A, LCK, ARL1, PINLYP, LAMA1, RGMA, ROM1, ADGRE5, KCNMB1, SYTL4, PTN, RBM7, MPHOSPH6, FHL3, MAP4K3, PRKCH, ARSJ, SOD2, BCL2, EIF2AK3, SLC25A3, SAR1B, ITM2C, GPATCH2, MTRF1, FAM20C, SLC39A8, DNASE1, DKK3, PRICKLE1, TRIM22, HYCC1, ZNF217, PCBD2, RPS7, SUGCT, BATF3, CBFA2T3, PTPN2, SPNS2, KLF5, NRCAM, GRTP1, RAP1GAP2, TMEM220, KIT, MYLK, PLTP, NIP7, SRSF8, MINDY1, FKBP3, CBY1, ABAT, C18orf32, TCF7L1, IZUMO4, MRPS34, GPHRA, FAM181B, ACAA2, S100A9, IMPDH2, BASP1, TBC1D9, KHDRBS3, WWTR1, LLGL2, ANTKMT, VEPH1, RASSF9, RIPOR2, SLC22A5, NEFM, HAGH, IFT22, SHC1, RPS3, MELTF, GBGT1, ARL4C, ARID5A, PRR15, TTC23, EIF3D, SLFN12, CXCL6, CTNNB1, USB1, MISP, CDC14B, CYP39A1, NAT1, XCL2, RAPGEF1, ATP13A4, PSKH1, YIPF3, CD7, SCPEP1, PHYHIP, OSR1, ZBTB44, GLRB, ANP32A, LRIG3, MTA2, MUC15, BEGAIN, ANKRD65, TLE3, MAPKBP1, ALDH1A3, H4C8, CX3CL1, PI3, ABHD2, TRPV6, GSTA1, RPS8, TNIP3, TYW2, CRYBG3, HCAR2, WDR86, ADGRE2, SUCO, RCC1, CMTM7, LY6K, MACROH2A1, DMXL2, CLDN1, RNF150, ERICH5, GNS, SOSTDC1, PKIB, NKAPD1, MAGEA4, DHRSX, MAK, YBX3, MYH3, FUT3, SLC26A4, NME4, GPRC5B, CXXC5, FGF1, HOXA1, ZNF627, TLE4, CHRM3, EIF3G, PLAGL1, PAIP2, RAB40C, TGM5, KRT79, IARS2, SOX8, SELENOS, SLC26A3, SCGB1A1, RNF186, RASAL2, ZNF300, TAX1BP3, TMEM181, RPL5, GASK1B, ITK, EML3, ACADL, PDZK1IP1, ITPRIPL1, INSYN2B, TJP3, ZNF92, PLA2G4A, ATP5IF1, CFAP126, PRSS12, KCNQ4, ATP6V0B, TAGAP, KRT17, HOXA9, CEP85, DYNLL2, CCL17, CFAP20DC, HPDL, TIMM8B, MDM2, FERMT1, ATL1, CBL, FDX1, SLFN13, SNRNP25, NIPA1, TCF7L2, RPL35, C1QL2, VGLL4, UBAP2L, PSAP, SOS2, LGALS7B, ATP6AP1, RGS9, ATG16L2, GRAMD1C, MEF2D, DNAJA4, MSANTD4, POU3F1, CYTIP, ID4, THOC5, FHOD3, MUC4, KCNN4, CCND2, C22orf39, KIAA1549L, LSP1, ITGB1, ACTA2, UBTD1, GSN, ACADVL, RASGEF1C, SEC62, WFS1, P4HTM, SUPT4H1, DDX21, FKBP4, RGN, NCCRP1, WDR13, FBLIM1, TUFT1, CD2AP, PFKP, WASF1, TNFSF15, HIRA, ISOC1, CEP131, DCAF8, RAD9A, CD40, TMED4, DDX18, STAT5A, DNAJB4, TNRC6B, SLC50A1, ELF5, SVIL, CCND1, MAP2, PICK1, CXCL13, FSIP1, CMPK1, RNF149, BBOF1, KRT15, BAG1, CWC15, IFI16, FYRD1, UNKL, CIB3, ZAP70, CALHM6, ECRG4, DOCK8, RAB11FIP1, NEURL3, LETM1, ZNF883, AVL9, PCMTD2, NTF4, CALD1, AKAP17A, SH3D19, RPL26, HOXA5, ACBD6, NXN, TBC1D10C, RNF217, NR3C1, TMOD1, CAVIN1, IRX2, TTYH1, PALMD, NTN4, TMEM41B, PTX3, COG1, MCRIP2, SLC35E2B, FGFBP1, RPS5, ERH, DNAJC17, EFS, RPL19, MORF4L2, KLHL13, ANO6, TMED8, PLPP3, C3orf52, RBPMS, LRP6, HAUS4, COX6A1, RNF183, CTSC, RAB22A, MISP3, SATB2, RNF103, VNN1, COPA, ETV1, CLGN, NUAK2, TPBG, AKNA, IL12RB1, SORL1, LBH, RPS6KA3, ATP10A, NUP35, TRNP1, TMEM218, EDEM3, CRISP3, SCN2A, QTMAN, GABRB3, BMAL2, SPMIP8, STUB1, SMIM22, PDCD11, FLNA, CHST9, FUOM, KRT23, LMO4, MXD1, CCDC74A, ST6GAL1, VPS11, PDIA3, PRUNE1, DDX10, FGF2, TGFBR2, KLK10, MAF, SLC18B1, TMCO1, CFLAR, TLE2, KCNG1, EED, GATM, TMBIM6, RASL10A, BHLHE40, MSRB3, STEAP3, LRRC37A3, MAGOHB, SPART, CAPRIN1, H2BC21, CXCL2, INAFM2, EREG, CHIC2, ARF3, SRPK2, LAYN, ZW10, DDX50, CLDN10, TRIM2, PPA1, TMEM71, RACK1, RPS6KA4, SMPD3, RNF214, SMG7, RRAS2, SPHKAP, ABCC5, SIAH2, SAA1, AMZ1, KLK7, MZB1, SUB1, PRKX, PNRC1, RET, TENT5B, BCAS4, NIBAN1, PTPRZ1, SERINC1, CAVIN3, RUNX3, COL8A2, LGALS1, TRMT1, UBE2E3, FMN1, SERPINE2, FAM171A1, DSG3, GOLGA2, APCDD1L, TESMIN, JPH2, HS3ST4, S100A7, YBX1, IFI27L2, ECM1, POU2F1, CSGALNACT1, HMGCS2, TMPRSS11E, GJB7, SLC28A3, ST6GALNAC2, APCDD1, RDX, ASB15, RABIF, FDCSP, MED25, ARHGEF4, MYL9, BKGD, ZNF587B, PRIMA1, FGD6, HAGHL, GLUL, SMO, CFAP68, DARS1, SAMD5, RABEP2, CEP57, EFR3B, ZNF521, TRIM37, CCDC112, TTC22, VSNL1, SLC25A37, BAG4, ACTG2, YIPF6, PAPSS2, TM4SF18, GPER1, PDLIM1, ST3GAL6, PALM2AKAP2, FNDC3B, NR2F6, NCSTN, GYPC, CLDN8, ROGDI, LGALS4, BOC, MT1X, SH3RF2, XKR4, KAT6B, HVCN1, BDKRB2, SPHK1, MEGF9, NECAB3, BIN1, DOK7, KIF7, ARTN, ATP6V0C, H3-7, ENO1, NCMAP, AASDHPPT, PDGFRA, PLEKHB2, TLR1, AK6, CCDC8, COX6B2, GDPD1, AGBL4, TAGLN, VSIR, RPL6, MYOM1, NUCB2, ATP11B, TNFRSF10A, SREBF1, KCNK5, SLC39A6, LUZP2, CCDC71L, STXBP2, CAPN11, RNF145, HOXA3, PLXDC2, ZNF503, PPP1R1B, PYDC1, H2AC19, TAF4B, LSM14B, CCND3, TXNDC11, RPL7A, TMEM123, TMPRSS2, RPN1, TCEAL3, EIF2AK1, TMEM150C, CELF2, SEMA3B, LINGO1, SNORC, TBC1D14, DTNB, FAU, EGFR, TGFB2, SERPINB5, CSRP2, NUDT16L1, PNKP, UBE2H, PHKG2, PQBP1, FOXJ1, GALNT5, C5orf46, C3, ZNF443, MAP7, PPM1J, PPP2R5A, ARID4B, SMIM10L2A, ADAM28, NES, SLC25A22, TUT1, TCEA3, MRPS30, GABRP, PACSIN2, ZNF281, UBL5, LY75, APBB1, NOB1, BBOX1, WDR91, AKAP19, HSH2D, DIXDC1, SORD, ZNF440, ISLR, ZNF609, VAV2, CYB5R1, FDXR, PLXDC1, BRI3BP

Column: can-24-3023_supplementary_table_5_suppst5.xlsx-S5A-Ensembl; can-24-3023_supplementary_table_6_suppst6.xlsx-S6A-Ensembl
Genes (387): TXNL4A, PRDX6, PSMA3, NUDT1, LAD1, ATP6V0B, CACYBP, ARPC3, RPL8, EFNA3, ENY2, SLURP1, KRT16, UBL5, PDLIM3, DECR1, ATP5F1E, KLK5, SNCG, NUPR2, MAGOH, SHKBP1, NUTF2, CIRBP, PRDX1, ATP6V1F, CALML5, UQCC2, DST, RTL8C, LYPD2, SNRPE, RPL30, TIMP3, EXOSC3, PSMB7, TXN, COXFA4L2, NEDD8, KCNMB1, DHDDS, PSMD8, GAS6, CEBPD, MRPL47, IGFBP2, SERPINA3, IGFBP5, TNC, CTNNBIP1, GSTP1, ADAM15, CKS1B, DUSP2, PSMB2, AURKAIP1, SGK1, DUSP1, ZBTB16, RTN3, PSMA7, PGK1, KRTCAP2, KRT15, TMEM238, PLPP3, SEC61G, RHEB, MRPS12, RRAGD, LAMB3, CMC4, AP3S1, RALA, SEM1, PSMG1, DAP3, PDLIM4, CTSV, PSMB5, NOL7, RAB2A, SLC25A5, RPL3, NDUFA1, COX7B, MME, RBIS, UBE2L3, CCDC80, TSTD1, GNB2, ACAT2, RAB25, FTH1, NDUFV3, GLRX3, APOE, DDX27, EIF3H, RPP21, LYPLA1, ATP6V1C1, CAVIN1, HILPDA, PFDN2, CNN1, NME1, ILF2, BLVRB, PFN2, TALDO1, FOXQ1, LAGE3, KRT14, ADAM9, CSRP1, NES, OPTN, SSR4, FABP4, LCN2, GLO1, NDUFAB1, WFDC2, CDC123, F3, ALG3, KLK6, TMEM50A, A2M, PSMB1, COA8, TUBG1, CCDC167, PDZD11, PSMC4, PSMC1, GPS1, RORC, YIF1A, IMP4, FKBP3, RPS16, RPUSD1, ZFAND2A, SDHC, LSM3, PRELID3B, SIGMAR1, NAA20, TIMCC, CCT6A, TMED3, PSMA6, PLPP1, COPB2, BOP1, MCUR1, COMMD7, ACTG2, SFRP1, HTATIP2, ADRM1, STOML2, SNRPB2, ATP5F1C, NDUFB4, RDH10, RPS4X, H3-3A, LAMTOR5, IDI1, PSMA2, SUMO3, HIKESHI, AREG, KDELR2, TWIST1, MUCL1, EIF2S2, BTG2, BSCL2, GDI2, CCZ1B, LTAP1, SNRPC, JUP, SRP9, RPF2, KRT19, TMBIM6, YARS1, SSU72, MARCKSL1, RPS21, SUPT5H, MRPL14, VIM, JTB, CDC34, CLIC1, UBE2V2, ATP5MF, SERP1, LSM4, THBS1, TOMM6, IL6ST, GPX4, C1QBP, ACTR1A, GID8, SNRPB, RPL34, SHARPIN, RPL36A, TPM2, SLIRP, ELOC, NDUFA8, CYCS, BRI3, SAA1, YWHAB, SRPK1, ATP5IF1, MAL2, DBI, MTCH2, CBX3, TCP1, FAM50A, GTPBP4, HMGN1, IER3IP1, DDX39A, PHB1, BACE2, EEF1A2, CXADR, IRAK1, TIMM10, LRP11, NELFE, SLC25A39, TMEM54, GFUS, FOS, NFIB, C18orf32, CSTB, POMP, TUBB, HR, HSPB1, VDAC1, EIF4EBP1, MGST1, POP4, MRPS24, RAC1, PSMA5, SPARCL1, POLR2K, MOSPD1, DNAJB2, GLRX5, EBNA1BP2, ZNHIT1, HAX1, CST3, SPRYD7, SLURP2, H1-2, S100A11, BACC1, FKBP5, NIPSNAP2, GOSR2, HEBP2, JPT1, MTCH1, ECH1, TMSB10, DYNLT1, TMEM14B, RAB5IF, SRD5A3, REEP5, ANXA4, ROMO1, OXTR, SCD, MYH11, TOMM5, SOCS3, CFD, POLR2I, RPLP1, YRDC, MYC, ATP5MJ, SAE1, NSD3, RBCK1, ATP6V0E1, ARPC1A, NTRK2, DSC2, SEPHS1, NEXN, TNIP1, MYDGF, PTGES3, ABRACL, COL17A1, TAGLN, TRAM1, DCAF13, CHCHD2, TSHZ2, H2AC25, DDRGK1, C1orf122, SERBP1, PALLD, YWHAQ, LURAP1L, UQCRH, PIK3R1, RBM8A, GNAS, LAMTOR2, ATP5MC1, TKT, MRPS26, TAGLN2, STMN1, HSD17B10, UBE2V1, SNF8, BUD23, ANO1, PPDPF, CCT3, PYCR1, SYNM, UFC1, ERH, MYLK, RPS9, SMS, SREBF1, S100P, SF3B6, NME2, RPA3, ORMDL2, GNG5, UBE2A, ECRG4, CDKN2A, TPM3, POR, PDCD5, CLTA, PSMB6, GIPC1, LGALS3, CNIH4, PERP, PPCS, CXCL14, WARS1, FBL, PPIA, ARF1, MRPS21, RHOB, MT1M, COA6, DYNLRB1, PTN, BCAP31, FH, CCL2

Column: can-24-3023_supplementary_table_5_suppst5.xlsx-S5A-HGNC; can-24-3023_supplementary_table_5_suppst5.xlsx-S5A-HGNC_Unique; can-24-3023_supplementary_table_6_suppst6.xlsx-S6A-HGNC; can-24-3023_supplementary_table_6_suppst6.xlsx-S6A-HGNC_Unique
Genes (390): ZFAND2A, SSU72, PSMD8, ATP6V0E1, NAA20, BLVRB, FOS, UBE2V2, ADAM9, SSR4, NTRK2, SUPT5H, CCDC167, PPIA, TMEM50A, HAX1, DECR1, MGST1, PSMG1, PIK3R1, FKBP5, MYC, CHCHD2, TMEM238, KRT14, TAGLN, REEP5, IER3IP1, RPS4X, RBM8A, ABRACL, LAMTOR2, RHOB, TALDO1, IGFBP5, CDC123, RPS16, SAE1, CTNNBIP1, SRPK1, RPL36A, PDLIM4, MARCKSL1, OXTR, POR, HEBP2, ELOC, CMC4, NUPR2, CDC34, MRPS12, DAP3, NOL7, POLR2K, HMGN1, SNF8, TOMM5, CIRBP, SNRPE, MT-ND2, SHKBP1, TMEM14B, JPT1, PSMB1, PGK1, NDUFB4, KRT15, LRP11, MYLK, TOMM6, JUP, SLIRP, SEC61G, JTB, GLRX3, KCNMB1, NDUFV3, CSTB, CLTA, SRP9, SFRP1, CCDC80, C1QBP, CCZ1B, RPS21, OPTN, PSMA5, GDI2, CNIH4, COX7B, GID8, MRPL14, EXOSC3, FTH1, RPLP1, TNIP1, CNN1, ATP5F1E, HTATIP2, SRD5A3, LAMB3, STMN1, ATP5MF, MTCH1, TUBG1, GOSR2, MRPS26, MUCL1, PPCS, CYCS, GLO1, SGK1, ENY2, MME, RPL3, IMP4, CLIC1, SREBF1, PYCR1, DUSP2, F3, POLR2I, HSD17B10, EIF3H, CST3, ANO1, PERP, SYNM, HSPB1, TMSB10, GNAS, ATP6V1F, EFNA3, YARS1, SLURP1, TKT, NME1, EIF4EBP1, PTN, NIPSNAP2, SPRYD7, COA8, NDUFAB1, PSMC1, RAB2A, DDX39A, A2M, NEDD8, PRELID3B, SOCS3, ILF2, SAA1, NELFE, POMP, RAB25, RTN3, KRT19, KDELR2, TMED3, MTCH2, SNRPC, DYNLT1, MCUR1, FH, LAD1, BCAP31, DUSP1, FABP4, UBE2V1, NUTF2, YIF1A, ANXA4, AREG, SNRPB2, RPP21, PRDX1, TXN, TSHZ2, THBS1, STOML2, RDH10, YWHAQ, PPDPF, NUDT1, PFDN2, LAGE3, SLC25A39, CACYBP, APOE, CFD, SNCG, SCD, SHARPIN, KRTCAP2, CDKN2A, ECH1, PFN2, ATP6V0B, GLRX5, YRDC, NME2, ECRG4, SF3B6, CALML5, MYH11, GFUS, H3-3A, PSMB7, NES, COPB2, SERPINA3, MT1M, PALLD, BACC1, GTPBP4, RTL8C, RPS9, CAVIN1, C1orf122, BOP1, GNG5, YWHAB, LURAP1L, CSRP1, PTGES3, SEM1, DDX27, PSMB5, DYNLRB1, WARS1, ALG3, KLK5, ZNHIT1, ATP5IF1, DDRGK1, LAMTOR5, FAM50A, FOXQ1, S100P, TMBIM6, H1-2, COMMD7, BSCL2, CXCL14, RPA3, CCT6A, SLURP2, PLPP3, PLPP1, PHB1, UQCC2, DNAJB2, DCAF13, PSMC4, SDHC, ATP5MC1, NEXN, RAC1, ERH, RPL8, GPX4, COL17A1, ADRM1, DST, MRPS21, GIPC1, SLC25A5, PSMB6, LSM4, DSC2, CKS1B, RPUSD1, EIF2S2, TIMCC, ACAT2, LTAP1, CXADR, H2AC25, ADAM15, RPL30, ATP5F1C, WFDC2, PSMA3, EEF1A2, UFC1, PSMA6, SMS, ARPC3, PDCD5, CTSV, UBE2A, RBCK1, SNRPB, COXFA4L2, ZBTB16, IL6ST, ATP5MJ, TIMM10, MT-ND4L, ROMO1, BTG2, SERBP1, TMEM54, RORC, RPF2, ARPC1A, GAS6, ACTR1A, TSTD1, LGALS3, DBI, VIM, CBX3, IGFBP2, TUBB, TNC, FBL, HILPDA, CCL2, TXNL4A, SEPHS1, MRPS24, TWIST1, MAL2, MRPL47, UQCRH, RAB5IF, RRAGD, LYPD2, PRDX6, EBNA1BP2, PSMB2, IRAK1, AURKAIP1, ACTG2, AP3S1, NDUFA1, UBE2L3, PDZD11, HR, MAGOH, GSTP1, DHDDS, PDLIM3, COA6, TAGLN2, ATP6V1C1, GPS1, RPL34, GNB2, PSMA7, MYDGF, LYPLA1, BUD23, LCN2, BACE2, ORMDL2, ARF1, SUMO3, UBL5, KRT16, TPM2, TPM3, HIKESHI, BRI3, VDAC1, MT-ATP8, POP4, PSMA2, SERP1, SPARCL1, TIMP3, RALA, C18orf32, NDUFA8, SIGMAR1, RHEB, CCT3, TCP1, RBIS, MOSPD1, KLK6, CEBPD, LSM3, NFIB, TRAM1, FKBP3, S100A11, NSD3, IDI1

Column: can-24-3023_supplementary_table_5_suppst5.xlsx-S5D-Ensembl
Genes (982): NOL12, ARHGAP26, XDH, PABPC1, NGRN, SARS2, SPHK1, KIT, TGFA, PLPP5, FKBP3, EYA2, HSD17B7, KLF5, IRF1, ZNF202, SRARP, IFNAR2, KLK7, KRT5, C18orf32, CCDC9B, C1orf116, C15orf62, LIF, TENT4B, TANK, UGDH, HS3ST4, ALG8, DUSP2, FBLIM1, ZNF133, GFPT1, SRP9, EML4, BHLHE40, IL6, URGCP, ZSWIM4, TNFSF13, SBF1, DOK5, PIERCE1, HPS5, HSH2D, ALDH1A3, ZFAND2B, FABP7, DARS1, RABGGTA, CDC42EP1, SELENOT, PPM1J, LIPH, TLR1, ZNF627, CCDC74A, SGK1, AK5, ZBTB10, SMAGP, EVL, IRX2, TEKT5, BBOX1, STEAP3, CD247, SLC27A5, CHD9NB, MINDY1, PPP1R1B, FLYWCH2, ARFGEF2, FNBP1, SELENOI, LRRC73, SOX12, HPS1, BRI3BP, CXCL6, KLF2, SCN1B, NUAK2, PBK, CA6, AGR2, SLC16A6, TTC21B, COPS9, GPR87, WNK2, H2AJ, RBP4, SPEG, ATG2A, PSENEN, CD2, SMOC2, DIO1, HAPLN3, TRIB3, TGM1, ZSCAN1, GNRH1, TJP2, BCL3, C20orf204, SLC4A11, RGS2, TCEAL1, RPS13, BCL2, LXN, KCNMB4, TNFRSF11A, WFS1, SOX10, GLRX, NTRK2, NCAM1, INHA, C5orf46, CPEB4, TNFRSF19, PLPPR3, B3GNT3, LYN, WDR86, AURKA, GTSF1, EIF3D, PPL, SAA2, PRICKLE1, SNX24, MBOAT7, MUC16, JRKL, BCL2L10, ZSCAN32, SYCE1L, RBM23, ZFTA, DEFB1, FOLR1, ABAT, ETV6, FUCA1, SAMD4A, ENTREP1, SUB1, ECT2, TMEM123, RNF150, GOT2, TRIM37, STBD1, ETHE1, CST3, PSAP, CEP43, KCNN4, ITPRIPL1, GGPS1, C17orf58, DAB2IP, LONRF3, TBL2, KIAA0040, CLTRN, SOX11, ATP5MG, ADGRF1, SLC2A1, GPRIN2, CCDC170, CLUH, INAFM2, GNG7, GBGT1, PLD2, NIPAL3, CCDC6, ITGB6, NCMAP, DEGS2, KIF1B, PDE1C, SOS2, ANKRD50, FZD7, RARRES1, FAM13A, ACADVL, TRDMT1, ITPK1, VGLL1, NEK2, C6orf15, CRABP1, SMC5, NPM2, EIF3L, PABIR2, TTYH1, AP1B1, GDF15, HPDL, KIAA2012, ACBD6, MORF4L2, MPHOSPH6, IL17RB, DNAAF1, WWC1, FZD1, GPR12, PMAIP1, TPPP3, PLA2R1, SUCO, RUNX3, ADCY1, NRIP1, ELAVL2, PLIN5, PRKCI, SMIM14, NKAPD1, VSNL1, H1-2, ARHGEF39, MFAP3L, ELOB, KCNC3, SMCO4, LAD1, DDHD2, ENSA, POU2F3, AK6, MAML2, SMPD3, PRC1, TNFRSF21, DLK1, BUB3, SERPINB3, ROBO3, TMED7, RPL15, CELF2, CMPK1, GLA, IGFBP2, C6orf52, FAM81B, DTNB, SLC5A6, SLC18B1, DTD1, ECI1, CA3, CFAP68, CXCL16, JPT2, RPL21, CNGA1, DAPP1, ZNF552, SLC39A6, RPL29, TENT5B, SLC2A11, KHDRBS3, GNL3, HPN, TIGD2, GMPR, KRT17, NF2, XPNPEP1, TMEM71, MAGOHB, SAR1A, CERS6, ELF3, CSTF1, NEURL1B, DDX18, CRISP3, DOK1, JAGN1, GSC, VAV2, PAK3, CELSR2, AQP5, SS18L1, FOXJ1, CHKA, CALML3, SNRNP25, RIPK4, RPS8, PCNA, FUT6, ARID3A, IL17RE, CERS2, KCNE4, MZB1, KCNK6, RPS27A, PET100, ARL3, YOD1, PYGB, CCDC88C, STAC, CATSPERB, PDHX, ARID5A, STOX1, SRPK2, PRRT2, SVIL, TMEM63B, CTSV, TLE4, GCOM1, TNIK, TACO1, FAM20C, NDRG2, SIRPA, FZD3, NR2E3, TRIM29, ADSL, UGP2, CFAP90, PTCHD1, GTF2H5, DENND2C, DHX32, DSC2, CD3E, RASGEF1B, SLC2A4RG, GREP1, AGBL4, ESRRA, ATP6AP1, YIPF6, ST6GALNAC2, MELTF, GPHRA, ERICH5, PDIA5, CLIP4, PRSS27, CFAP276, FKBP4, CHI3L2, TSPAN5, CHST9, SLC28A3, TMPO, MAPK8IP2, PRRG2, MPHOSPH9, PHB2, PELI1, DCPH1, IL32, PIGX, PRR11, COL9A3, NFIB, UCK2, CYP39A1, CP, PDIA4, ARID5B, UBL5, C1orf53, SAA4, PSD3, EIF2AK1, HSPA6, BORA, PRR15, COX20, FAM162A, DENND2B, MAP4K3, SPAG17, RABEP1, CARD9, RRAS2, ADORA2B, C6orf141, ODC1, TMPRSS6, RETREG1, FAHD2A, TLNRD1, AKAP5, KAT6B, EDEM3, POLR3K, MEIS2, PTPN14, HSPB1, GBP2, LOXL1, TNRC6C, LHPP, PCBP4, S100A9, CXADR, PDCD11, LPGAT1, SLC50A1, PKP1, MICAL3, SLC6A14, RNF103, RAB11FIP4, ELP2, HLA-DOB, BBOF1, PDZK1IP1, COPB2, GRAMD2A, FOXI1, CD163L1, LOXL4, APP, LRP6, TSEN15, APLP1, CX3CL1, PPP1R1A, PLEKHA4, ZNF92, CD46, WWTR1, ZNF300, GRB2, FAM171A1, KIF12, TAGAP, CFAP144, ZNF750, S100A7, GATA3, SLFN13, NALCN, C1RL, H1-1, CRIP1, ZW10, SLC9A7, DPYD, CXCL1, MUC12, MXI1, TNNT1, ARID4B, TK1, CRYAB, TBC1D13, RALGPS2, EFNA5, DTL, SLC43A1, ZNF440, SERPINA6, PTPN2, CASP4, UGCG, TESMIN, RPS5, AMZ1, CWC15, PPP1R14C, RPL32, SIAH2, BCL9, KLHL21, MCTP2, GPRC5A, IL36R, MESP1, GPM6B, HSPA5, SDHD, CORO1A, BCAS4, PES1, TIPARP, KDM4B, MRPS30, ARHGEF28, GNS, RAB11FIP1, LSM14B, ANXA1, CBY1, ELOVL2, NFRKB, FGFR3, CA13, RPL4, SGK3, PROM1, HS3ST1, SLC22A5, BDH2, NPY1R, MIDEAS, ETV4, CCNB1, THADA, CCDC82, CPA4, NR2F6, LCN2, EI24, CEP131, BHLHE41, RPS7, HMBS, TTC5, CHCHD10, CXCL2, CELSR1, FAM76B, EEF1B2, HNRNPU, ZNF677, YPEL2, ZFAND3, APOBEC3C, DDX21, IFI27L2, RPL18A, GABRP, APBA1, ROGDI, HSPA13, UBXN1, PLB1, CXXC5, ANKRD36C, FSIP1, SERPINA1, KRT23, PKIB, MEF2D, PDE4B, CMTM7, IL1B, MEIOC, IL6ST, ZNF281, EPS15L1, NIPAL1, SEMA3B, SRSF8, NCALD, STARD10, SELENOS, NAT1, NBPF1, IKZF1, KIF22, MMP7, ANKRD35, GRAMD1C, RPL13, SPATA24, CDK6, ATG16L2, AIF1L, LEF1, NOCT, ASH2L, KRT7, NEBL, TRIM36, SOSTDC1, MEGF9, DESI1, STUM, ZNF707, ZNF703, MSMO1, RAB31, OSBPL3, CEP85, KCTD21, MAP7, PFKP, CDC42BPG, TCF7L1, SLC13A2, ENO1, PPP1CB, TLE2, TRPV6, CKS2, BTG2, EIF4A1, IRX1, MICOS10, STAT5B, WDR91, ERH, KANK1, SMG7, SLC1A2, MREG, REXO2, RGS16, NLRX1, ARL6IP1, TSLP, TAF1D, MSRA, KCNK2, BLVRA, HSD17B2, BCL11B, FUT3, DNAJB4, ZNF667, TP53I3, RIIAD1, PCK2, SWI5, RRAGD, COMMD4, PPP2R3A, ZNF334, PTK7, TMBIM1, NCOA7, DNAJB12, ZNF587, PRKX, NTN4, SCPEP1, NSD3, STAC2, DUSP7, ENTPD5, PPA1, ISOC1, RPL6, COX17, PLEKHF1, SLPI, KRT6B, CENPU, GLIPR2, KLK5, RPL5, VPS51, SEMA6A, PCDH9, KCNH8, TCEAL4, KLK6, TIMM17A, GIMAP8, FUOM, GLB1L2, MDM2, DYNLT3, CCNB1IP1, COX6C, BCAS1, PI3, POTEE, PTP4A2, SLC25A37, DSC3, PIK3CD, ATXN7, SFRP1, GLUL, PRKCA, RASAL1, AMFR, UBE2T, ARL4A, IER3IP1, ZNF609, MRPL41, PLEKHM1, CCDC9, TMTC4, LIMK2, EVA1A, UBE2E3, MAPKAPK3, SGPP2, LETM1, PADI2, APCDD1, SLC2A12, NUDT16L1, NDUFAF6, RPSA, DYNLL2, EPHB3, RBM7, MRE11, KCNG1, GNA13, MICALL1, SMIM22, SCMH1, SETD1A, RPS25, SQLE, ST8SIA1, TBC1D9, COPA, SPTBN2, ZPR1, PACSIN2, ERGIC1, KRT81, BCL11A, MAD2L1BP, TTC22, FOXQ1, STX19, CLDN10, ROPN1B, RCAN1, CCN6, FGFBP1, VDR, BACH2, PAIP2, LRP5, SQSTM1, CEP250, LIPG, CAPS, MAGED2, RPS4X, BASP1, APCDD1L, PDE4C, C3orf52, KLK8, NOSIP, ADGRE5, ZNF608, TMPRSS13, TMEM14A, ST6GALNAC5, STEAP4, TSPAN13, C5AR2, TLR2, ADNP, STMND1, C20orf96, FAS, CLDN1, GLIPR1, FUT8, HAGHL, ASS1, SRM, PHGDH, RELL1, MPZL2, ZNF428, CBL, LCK, CLGN, SOX8, SUN2, FSCN1, CD3D, CPAMD8, BDKRB2, IRF2BPL, ZNF217, ATP6AP2, CHTOP, SLC44A4, KCNC4, PSAT1, IMPDH2, METTL2A, EHF, NCK2, RINL, EIF3G, ATP5IF1, RIN2, SFT2D2, FDCSP, CIB3, IGF2BP2, FDXR, TMPRSS2, SAA1, PYGO2, CYP4F11, KLK10, HOXA5, MUC20, GRAMD2B, ANGPTL4, ACTR1B, GASK1B, F7, IL17RC, FERMT1, DNAJA4, ADIPOR2, VEPH1, ARAP2, CXCL13, PPP1R13L, IL34, RNF207, FBXW7, ZMYND15, CFLAR, ZMAT3, GAREM1, CHD9, TNFSF15, RET, KRT6A, EXTL3, NAA60, SLC27A3, MMRN2, CXCL3, NANOS1, CANT1, SLC39A8, WWP1, DCTN2, SLC19A2, ZBTB41, KCNK5, NAB1, SLC27A2, ANO8, ADGRA3, ULBP3, F11R, RAB9A, YAP1, ATL1, AXIN2, OFD1, MALL, GSTA1, MFSD2A, ANXA8, LY6K, KIF19, PGBD1, ATP13A4, P4HTM, MISP, TRABD2B, HOXA7, ARTN, IFT22, ARRDC2, CEP164, EXOC2, SORD, ROPN1L, RNF145, HAGH, LMO4, PIGT, ID4, RGN, ZMYND10, KCTD14, SYAP1, C11orf91, UGT8, ACOT4, SYNGR1, CENPF, HSD17B6, YBX1, ST3GAL6, RAE1, SLC25A27, RAP1GAP2, MACROH2A1, ARHGEF9, NCCRP1, TPM3, WDR74, RIMS3, MRAS, SLC34A2, KBTBD6, COX7A1, MTHFR, ZG16B, WDR13, S100B, SLC1A1, RNPEP, KIF7, HOXA4, COG1, THSD4, IL22RA2, TGIF1, FAU, KCTD9, SLC27A1, MIA, PTPRZ1, LKAAEAR1, DPH2, KRT15, MXD1, ERLIN2, GLS, KIFC3, COTL1, KARS1, PARD6B, TRIM2, LY75, PAWR, RAP1GDS1, CBFA2T3, PALS2, CDH3, PRDM4, TUBA3D, KDM5B, TYW2, TGFB2, BAG4, PODNL1, DAPK2, RNF183, TAX1BP3, VWA5A, SLC5A1, RAB40B, ETV5, ARL4C, FAM174A, NOB1, CHI3L1, FRAT2, CDHR3, TMCO4, TUBA4A, PDE9A, ABHD16A, FAT1, SYNM, TSNAX, DRC10
